Source: Rummagene, which extracts columns of genes from supplementary tables. Genes are given as human symbols even where the study used another organism, and not in the table's order.

Genes (7): TRPC7, FCGR1A, TRPC3, TRPC5, TRPC4, TRPC6, TRPC1
Column: v1.xml-Table_1-Targetgene

Paper: PMC3437229
